Source: Rummagene, which extracts columns of genes from supplementary tables. Genes are given as human symbols even where the study used another organism, and not in the table's order.

Genes (6): MYCN, WEE1, CCND1, MYC, BRD4, PLK1
Column: mmc1.docx-0-Target_protein
Caption: Multimedia component 1

Paper: PMC6931204
